Paper: PMC5719078
Gene lists read by software from the paper's tables and supplementary files (Rummagene). Names were converted to human gene symbols, whatever the organism studied; row order is not kept.

Column: 41598_2017_17298_MOESM5_ESM.xlsx-Supplementary_table_3_txt-Supplementary_table_4_Cytokine_RNA_expression_relative_to_HPRT_in_three_cell_lines
Caption: Supplementary Dataset 4
Genes (92): ACKR1, AIMP1, APLNR, C5, CCL1, CCL11, CCL13, CCL16, CCL17, CCL18, CCL19, CCL2, CCL20, CCL21, CCL22, CCL23, CCL24, CCL25, CCL26, CCL27, CCL28, CCL3, CCL4, CCL5, CCL7, CCL8, CCR10, CCR2, CCR3, CCR4, CCRL2, CKLF, CLCF1, CMTM1, CSF2, CSF3, CX3CL1, CXCL1, CXCL10, CXCL11, CXCL12, CXCL13, CXCL14, CXCL16, CXCL2, CXCL3, CXCL5, CXCL6, CXCL8, CXCL9, CXCR4, CXCR5, GDF5, GRB2, GUSB, HCAR1, HIF1A, IFNG, IFNGR1, IFNK, IL10, IL12A, IL12B, IL13, IL16, IL18, IL1A, IL1B, IL1RAP, IL2, IL4, IL5, IL6, IL9, JAK2, MYD88, NFKB1, PF4, PPBP, SLIT2, SOCS5, STAT3, STAT4, TLR2, TLR4, TNF, TNFRSF1A, TNFSF10, TNFSF14, TYMP, XCL1, XCR1
